Paper: PMC13336058
Source: Rummagene, which extracts columns of genes from supplementary tables. Genes are given as human symbols even where the study used another organism, and not in the table's order.

Column: NIHMS2191904-supplement-Supplementary_Table.xlsx-Flow_Antibodies-Goudy_et_al_Table_S1; 41587_2025_2856_MOESM3_ESM.xlsx-Flow_Antibodies-Goudy_et_al_Table_S1
Genes (14): CD151 CD19 CD4 CD44 CD46 CD5 CD55 CD81 CD8A ENTPD1 FOXP3 LAG3 PTPRC SELL

Column: NIHMS2191904-supplement-Supplementary_Figures.pdf-5-g; 41587_2025_2856_MOESM1_ESM.pdf-5-g
Genes (5): CX3CR1 GREM2 KLF2 NT5E VSIG1

Column: NIHMS2191904-supplement-Supplementary_Figures.pdf-5-Cas9_SUV39H1_vs_NTC; 41587_2025_2856_MOESM1_ESM.pdf-5-Cas9_SUV39H1_vs_NTC
Genes (8): GOLGA8O IFI44L IGF1 P2RX1 PHLDA2 PIR SMAD1 SPINK2

Column: NIHMS2191904-supplement-Supplementary_Figures.pdf-7-LIMS1; 41587_2025_2856_MOESM1_ESM.pdf-7-LIMS1
Genes (14): AFDN ARL6IP6 BCL2L10 CDC42EP1 CYC1 FOXP4 NDUFAF3 NXPH3 PPP1R21 RHOV RNF34 SSNA1 TMEM266 USP19

Column: NIHMS2191904-supplement-Supplementary_Figures.pdf-7-4_NCF1; 41587_2025_2856_MOESM1_ESM.pdf-7-4_NCF1
Genes (13): ARPC5 CLPB CNGA3 CTDSPL HOMER3 IRF2BP2 MKNK2 NAT14 NDC1 SCN1B SH3RF3 TMEM192 XPNPEP3

Column: NIHMS2191904-supplement-Supplementary_Figures.pdf-9-Unnamed_11; 41587_2025_2856_MOESM1_ESM.pdf-9-Unnamed_11
Genes (5): CD151 CD44 CD46 CD55 CD81
